Paper: PMC10794174
Source: Rummagene, which extracts columns of genes from supplementary tables. Genes are given as human symbols even where the study used another organism, and not in the table's order.

Column: 41419_2024_6451_MOESM2_ESM.docx-1-Gene
Genes (6): KLF4 SOX2 FOS POU5F1 NANOG GAPDH
